Gene lists read by software from the paper's tables and supplementary files (Rummagene). Names were converted to human gene symbols, whatever the organism studied; row order is not kept.

Genes (70): NFATC2, PTPN2, RELA, GNAO1, PTPN1, SRF, SMURF1, IL4R, GABBR1, PIK3CA, NEDD9, NTRK1, CISH, RHOC, NFATC1, SP1, MAPK14, CNR1, LINGO1, ITGAV, RRAS2, TNK2, MYC, FOS, VAV2, SFN, HSPB1, ITGB8, RTN4R, SMAD1, ARHGEF7, STAT5B, ACVR1, EIF4EBP1, MMP3, INHBB, JUN, RHOQ, RHOB, STAT3, JAK2, RAPGEF1, NFKB1, SOCS3, MET, TP53, TNFRSF1A, TLN1, GADD45A, MAPKAPK2, ITGB1, GABBR2, RUNX2, ATF3, TGFBR1, NCK2, EGR1, ITGB5, CXCL12, PPP1R12A, CREM, STAT5A, TCF3, ATF2, ATF5, STAT1, PLAT, CDKN1A, STAT4, IL6
Column: 41467_2022_31960_MOESM5_ESM.xlsx-RAG_netowrk-Supplemental_Table_2_Annotation_of_molecules_in_the_regeneration-associated_PPI_network_in_Figure_3
Caption: the core TF regulatory network activated in the regenerating PNS (Fig. 3f, Supplementary Data **2**)  Supplementary Data 2

Genes (762): EFCAB7, PDIK1L, APBB2, NIPAL3, CKS1B, FAM171A1, DCTN1, RIMBP2, LIMK1, GLRX2, STAT3, EXOSC9, HCN3, PDE4B, ACSL6, UBQLN2, PHGDH, ANKRD46, PNMA8B, XKR4, MMP17, FJX1, SARM1, ARF3, LNX1, ATP5ME, PCSK2, CENPV, PLEKHG4, ZKSCAN2, ABCC1, MAP4K5, CTNNA2, ERCC2, KLHDC8B, PELI3, DOCK9, DGCR6, SPTB, CCDC92, PEX5L, PDE7A, DCXR, ADI1, KCNAB2, PDSS2, ASNS, CLEC11A, SLC35E3, FAM149A, AKAP11, NANOS1, RASSF7, TNK2, TMTC1, SIPA1L1, CADPS, PABPC5, CDYL, PPP4R4, ARAF, JMJD1C, PLA2G7, RAI1, TSPAN4, RELN, ARSB, PLS1, EHD1, DNM1, UGGT2, ATXN10, ACBD5, NDUFV1, PKM, PELI2, CASD1, PTGER3, EML3, RAB27A, YRDC, YIF1A, CACNA1H, MTSS1, FIGNL2, KCNK6, SLC16A3, MTUS2, XYLT2, KANK3, SLAIN1, POC1B, CHPT1, SYT1, CTNND2, TRADD, APBA1, MGAT3, LRRC26, MEAF6, TPPP, FBXO41, TACC2, DDT, LRRC3B, DPYSL5, TNPO3, OSBPL9, TEKTL1, PPP1R12B, PFKL, IGFBP7, KCNQ2, ZDHHC7, SSBP2, NR4A1, SGMS1, HSPA4L, PRKCB, CDC42BPA, PPP3CC, STXBP1, CADM4, SCRT1, SYNGR3, PTPRT, PLEKHA6, PRKCZ, ATP9A, CDS1, MGLL, ULK2, APBB1, SMPD1, COQ2, RIMS2, RTN4R, NPEPPS, SPINT1, HOOK1, HES1, SMPD3, NT5C3B, ZNHIT6, NCF1, KLHDC8A, KLHL20, SLC38A9, RTN4RL1, ERLEC1, KCNA4, ANTXR1, SBK1, SNCB, CCDC177, ZBTB12, ZZZ3, SLC9A7, BSN, FOXP4, CBLN1, LPCAT4, RMDN3, MYLK, TMEM191C, IRF7, SNAP25, GAS2, SLC4A10, TUBB6, CTTNBP2, COG3, TBC1D12, MBLAC2, LONRF2, RANGRF, PTPRS, DNAJC6, CAMSAP3, CTNNBL1, KLF13, DENND6B, PDE4D, LRP2BP, KLHL8, CHGA, ENO2, DMTN, CHRNA7, HRH3, THEM6, NEUROD2, GALNT1, JAG2, TAF9B, ALG13, ADAM11, INSC, OBSL1, CLVS1, PPP2R2B, NT5M, PGAP1, COG6, NCKAP5L, CDK5R2, TRIB1, CNOT11, ADH5, PTEN, HCFC1R1, DEGS2, GNB1, GLIS2, YBX2, CDH18, SLC35H1, JPH3, JPH4, SERGEF, CHGB, STRBP, DGKQ, MSN, KIF5C, ELOVL6, CEBPD, HMGCL, DNAJC28, BEX2, GPR132, LRFN2, B3GNT9, REEP2, HMGN3, CDH4, ELFN2, CAMK2N2, NPTX2, CTIF, ZSCAN25, GLS, PRKCD, DACT2, SLC6A8, PPP4R2, GRAMD2A, UBXN7, GMPR, LMTK3, HMGA2, RAP1GAP, PATZ1, PFN2, ARPC3, EPHX1, GAS2L1, PDCD5, USP45, EHMT1, JAKMIP1, POU2F2, DDR1, FN3K, UNC13A, CLSTN1, NGB, MAPK8IP2, SNRNP27, VIPAS39, DPY30, NOL4L, TONSL, PRICKLE2, CELF5, SYBU, NCOA1, ICMT, GPR135, HERC3, VPS28, FAM193A, WFS1, GRIA2, OAS2, CACNA1G, MGARP, FAM131A, MFSD6, DNMT3B, CAMTA1, DGKH, UNC5A, RALY, CDAN1, KCNT1, GFRA4, TUBA1C, SLCO2A1, MANEAL, MYCN, ZDHHC2, BOK, NDUFS1, TTC39A, SHANK1, HEATR5A, WNK2, ACHE, SMARCA1, SLC24A4, HLCS, EEF1A1, RTN4RL2, NPDC1, KCNH2, ARHGEF40, DPYSL3, ZFX, SUPT7L, WDR17, SV2B, PPA1, ACTB, SLC12A2, MLYCD, FAM163A, AQP11, MFAP2, PTPRN2, SLC1A1, SOX9, RNF135, CPOX, UGDH, UBE2E2, ROGDI, ATL1, DYNC2H1, CDPF1, LRBA, DPP6, SCG5, UQCRC1, MSH2, DYNC1I1, RASA4, VEZT, PRICKLE1, SYP, ASPHD1, MYBPC2, R3HCC1, ASAH1, B3GAT3, CACNG3, MAP7, DNAH17, DIP2A, ENTREP2, UNC119, NALCN, ACVR2B, MAP4K3, ZHX2, SHISA7, PDE4A, BRSK2, RADIL, ELAVL2, PTPRD, ENPP5, DDHD1, RASL10B, PPA2, IGSF21, CCDC85B, MTO1, PSIP1, USP25, MREG, MAFK, HELZ2, BARHL2, USP46, LSM14B, EEFSEC, UBA3, AIP, SEC22C, TBC1D30, FBXO21, GMCL1, SCN8A, DUSP7, GPR25, WDR41, FBXO27, CLASP2, TMOD2, PCMTD2, CMTR1, SLC6A15, RNF145, CCDC166, ASIC4, IQSEC3, RAPGEF3, SLC22A7, URI1, FBXL17, PEDS1, IGLON5, PRTG, LRP11, DTNB, CUX2, AKT3, PGAM2, SLC7A4, NEUROD1, ST8SIA3, AHR, DNAJC25, GRTP1, BICD1, PRR16, NSF, ZFYVE28, SASH1, UNC80, IMPDH1, CHPF, CSNK1E, TMEM127, ST6GALNAC5, PGM2L1, VWA8, MEF2D, SEZ6, TLL1, KIF13A, SOX11, JAZF1, PPP6R2, PCBP3, NFASC, ANKRD24, TSC22D1, NAP1L3, EML1, DLGAP3, HK1, AFF3, ABCG4, UBR3, SLC12A5, ATP5MC3, AS3MT, PNMA8A, TMEM132E, MYT1L, MOB2, WSB2, ADRB1, EEF1B2, WWTR1, IQSEC1, CEND1, TTC34, MAGI2, ZMYM3, ARHGAP24, PURG, TSPAN5, NDRG3, HCFC2, DLL3, TFAP2E, FLOT2, TSLIG3C, LRRC1, P4HTM, SCAP, ATF3, IMPACT, USP21, GABRB3, EML6, TRAK1, GNAQ, ADCY9, ATXN2, PCLO, TPGS1, PAX6, NFIX, DIP2C, RRP1, ABHD8, VPS13C, ZNF483, CADM2, STK24, SOX12, DUSP18, CISD3, ATP2B2, CRMP1, RAPGEF5, RAB13, NDFIP2, MICAL2, RAB11FIP1, CD83, NT5C3A, MOGAT1, MAST1, PHYHIP, COPRS, SAMD5, NRSN1, MAN2A2, MICU3, MOCOS, FAM193B, PHF14, ARFGEF1, PUM2, S100A11, MYCBP2, CDC25B, NDUFC2, MOB4, CNIH2, ME2, TECPR1, DISP2, PDE8B, PAK5, GHRH, TRIM67, CAMTA2, LMNA, PLEKHA5, GPRASP2, IKZF4, NDUFAF4, AGAP3, NAP1L1, RTN1, NAV2, ADARB1, FRMD5, KCNB1, LAMB2, FOSB, NTRK2, GPN3, TMEM243, EGLN1, MYO10, ARHGAP20, TRIM33, GRAMD1B, SEC22A, DGAT2, AVEN, SCP2, AP1G2, SEPHS1, MIDEAS, FAM169A, ADIPOR2, YBEY, KIF21A, ARHGEF37, EFEMP2, CSK, GRM6, ACTR3B, MAN1C1, CDC16, MAP4, CCDC38, NHERF2, UBAC1, LYNX1, DIXDC1, CLOCK, SNX27, NAP1L5, ITGA4, CSTF2, SYNGR1, ATG4B, CUL9, REPS2, CTBP1, RAMP3, CAD, CRYBG3, CNOT6L, NBEA, MCF2L, SLC25A22, PCP4, IGDCC4, ARHGAP27, SCAF1, YPEL2, STK38, GPR157, LHFPL3, ECI1, CCDC136, WWOX, ZDHHC17, RNF157, FUOM, ARHGAP29, LRP12, RNGTT, FAM20B, DRD2, TUBB3, HSDL1, FBXO25, ANKRD27, KSR2, FBXL16, VASP, SYN1, RAB4A, SULF2, CORO7, DNAJB5, GAS1, EYA2, DGKE, ATP8A2, LRRFIP1, CDH12, UBE2O, VSTM2L, FLNB, PODXL2, TTBK1, RNF130, MAGEE1, UPP2, TCF4, KCNC1, ACTN2, TLE3, PLA2G6, ROM1, GMPPA, NACAD, LRTM2, RD3L, DAZL, ALDH9A1, PEPD, TTC9B, MARK3, FCHO1, DZANK1, TUBGCP6, DEF8, PITPNM1, ATP6V0E2, FAM184A, PICK1, CAMKK1, SLC35A1, NCOA7, BNIP3L, TLCD3B, NALF1, PRKAG2, HSBP1L1, OXR1, CELF6, RYBP, GALNT14, ME1, ARHGEF17, WASF1, ZDHHC22, EPHA8, CC2D1B, OSBPL1A, PHYHIPL, LUC7L, TLCD3A, TMEM260, PCSK1N, AMER2, GNB5, ATRN, DSCAM, WRN, SRSF12, UBA1, PRR15, SNTB2, UBE3C, PGM1, VMP1, SH2D5, CROCC, PLEC, STAU2, MVB12B, HPCAL4, MEGF10, POMGNT2, PGBD5, SPECC1, SOS2, TMEM135, TMEM41A, LINGO1, NUP214, GNAS, RUNX1T1, PLCH2, HSPA12A, PAQR4, GPR62, SPICE1, RNASEH2C, LAGE3, UNC79, ZNF235, GRIN1, DPP10, GKAP1, GABRA5, TUB, CSF1R, HECW2, FRRS1L, EPM2A, SMAD1, RYR2, ICA1L, CLSTN2, SPOCK2, NFE2L2, MAPK10, UGCG, ZBTB4, CACNA1B, LMTK1, ZC3H14, SNAP91, RIMS4, HES6, NRXN2, IER5L
Column: 41467_2022_31960_MOESM8_ESM.xlsx-Table_S5-Unnamed_20
Caption: for transposase-accessible chromatin with sequencing (ATAC-Seq) data, which is generated in our other study (GSE184**5**)  Supplementary Data 5

Paper: PMC9338053
